Gene lists read by software from the paper's tables and supplementary files (Rummagene). Names were converted to human gene symbols, whatever the organism studied; row order is not kept.

Genes (10): BASP1, CDC42EP3, COL1A2, COL4A2, FSTL1, NMU, PMEPA1, RNF182, SRGN, TWIST1
Column: mmc1.pdf-7-Gene; mmc4.pdf-16-Gene

Paper: PMC11550205
